Paper: PMC11412656
Gene lists read by software from the paper's tables and supplementary files (Rummagene). Names were converted to human gene symbols, whatever the organism studied; row order is not kept.

Column: pone.0308644.s002.xlsx-Bulk-Unnamed_5
Genes (12): SPINK8, NUP88, CAMTA1, PLCG2, HFM1, RAB37, ULK2, SMYD3, ZBTB20, NFYC, BFSP1, FHIT

Column: pone.0308644.s002.xlsx-B_cells-Unnamed_5
Genes (18): CHRNA4, MYO18B, NRXN3, DUT, PYROXD2, LPP, SAMD5, FA2H, ZBTB7C, IRF8, ASXL3, ANKS1B, PLXDC2, GPR139, CHSY3, PTCD1, TAMM41, FMNL2

Column: pone.0308644.s002.xlsx-Grandulocytes-Unnamed_5
Genes (20): SPAG16, GDI2, LRIG1, SLC39A11, CNN3, CPED1, RNF125, MYO5A, NHEJ1, DCAF6, ARL15, GRM8, TGM5, ANXA10, CCDC12, ATG12, GRIK4, SH3GL3, NDUFS4, ALG14

Column: pone.0308644.s002.xlsx-Monocytes-Unnamed_5
Genes (14): CNN3, VASH2, WSCD1, DLGAP4, LHFPL3, SLC2A14, ARL15, SGMS1, OPA3, MEOX2, KNL1, TAPT1, PI4KA, GRIK4

Column: pone.0308644.s002.xlsx-Natural_Killer_cells-Unnamed_5
Genes (16): AK8, WDR41, ZNF573, PARP10, USP47, CDON, SMYD1, EHHADH, ADNP2, ADCY2, PPP2R5C, PTBP3, KATNIP, PKP4, STEAP2, BID

Column: pone.0308644.s002.xlsx-Cytotoxic_T_cells-Unnamed_5
Genes (11): LRRC4C, THEM6, PHLPP1, PYY, CNTN1, RAD51, ATP8A2, MATR3, RBM47, DYNC2H1, IQGAP1

Column: pone.0308644.s002.xlsx-T_Helper_cells-Unnamed_5
Genes (13): CNTN1, KMT2C, RBM47, NOXA1, COPS8, DPYSL3, IQGAP1, AGAP1, TTC28, RERGL, ULBP3, SYNDIG1L, SNTG2

Column: pone.0308644.s003.xlsx-Bulk-Unnamed_5
Genes (11): TSC2, OSBPL3, KPNA4, CHP1, TRPM3, LCP2, BAZ1A, SPPL3, TNPO1, ITPR2, FSTL5

Column: pone.0308644.s003.xlsx-B_cells-Unnamed_5
Genes (31): OBI1, CLEC2A, RSPO2, TKT, HSPB8, FOXB1, LRRTM4, KIF24, RFX3, KCNT2, ACOT7, LACTB, DZANK1, FOCAD, EIF4A3, OSBPL6, KCNK2, ITPKC, SOX6, FIBCD1, CSF1R, EIF2AK3, RSF1, UGT2B4, LETM1, PYROXD2, KLHL29, NXN, STAT6, OXR1, FHIP2A

Column: pone.0308644.s003.xlsx-Grandulocytes-Unnamed_5
Genes (20): EPHB1, APBB2, NKAIN3, ADAM22, TAFA1, STXBP4, TFAP2E, BRWD1, CDH13, EPHB2, PTGFR, SLC25A23, CAMK2D, SGPP2, CPVL, PAX5, PPP2R2B, NCAM1, TBC1D1, DTL

Column: pone.0308644.s003.xlsx-Monocytes-Unnamed_5
Genes (19): LDB2, SNUPN, PHACTR1, TGFBI, GABRG3, ELOVL6, KDM4C, ADGRD2, FAM107B, SORBS1, CAMK2D, PTGFR, ESF1, SGPP2, CPVL, DNAH7, EEA1, CDH13, ARHGEF10L

Column: pone.0308644.s003.xlsx-Natural_Killer_cells-Unnamed_5
Genes (11): TENT4B, TCF7L2, CNTNAP2, PAEP, PHACTR3, SMARCA2, PUM2, CNTN6, MCTP1, MRPL48, TENM2
